Paper: PMC8261504 (part 7 of 183)
Source: Rummagene, which extracts columns of genes from supplementary tables. Genes are given as human symbols even where the study used another organism, and not in the table's order.

Column: ADVS-8-2101458-s008.xlsx-S_Table_8_2_TCGA_cell_death-Unnamed_504
Caption: Supporting Table 8.2  Click here for additional data file
Genes (11): ARL8B, ARNT, CAMK2D, CKMT1B, DFFB, FGF1, KLHL13, LITAF, PLCG1, POLE2, SLC4A1AP

Column: ADVS-8-2101458-s008.xlsx-S_Table_8_2_TCGA_cell_death-Unnamed_505
Caption: Supporting Table 8.2  Click here for additional data file
Genes (12): ACE2, ANGPTL2, H1-2, NCK1, NNMT, OLA1, OSGEP, PKIB, PLCG2, RFC3, SEC24A, UBA3

Column: ADVS-8-2101458-s008.xlsx-S_Table_8_2_TCGA_cell_death-Unnamed_506
Caption: Supporting Table 8.2  Click here for additional data file
Genes (12): AAMDC, AARS1, CCL21, CDC42BPA, CLN5, KLHL13, MYO6, NAGK, NUP54, TIFA, UBE2M, UPF1

Column: ADVS-8-2101458-s008.xlsx-S_Table_8_2_TCGA_cell_death-Unnamed_507
Caption: Supporting Table 8.2  Click here for additional data file
Genes (12): ARHGAP39, ATF7IP, BPHL, FBXW4, INHBA, LIPT1, LRSAM1, MFRP, MPC1, PML, RRAD, ZCCHC4

Column: ADVS-8-2101458-s008.xlsx-S_Table_8_2_TCGA_cell_death-Unnamed_508
Caption: Supporting Table 8.2  Click here for additional data file
Genes (12): ADAMTS10, AGTRAP, CD3D, CLN5, GGCX, GOLGA4, KIFC1, RBM39, REXO1, TLR9, TSPAN13, XPO7

Column: ADVS-8-2101458-s008.xlsx-S_Table_8_2_TCGA_cell_death-Unnamed_509
Caption: Supporting Table 8.2  Click here for additional data file
Genes (11): ALDH3B1, APOBEC3B, ARMC7, CD3E, ERMP1, KLF12, LDHB, NKAP, PARP6, PUM1, TOLLIP

Column: ADVS-8-2101458-s008.xlsx-S_Table_8_2_TCGA_cell_death-Unnamed_510
Caption: Supporting Table 8.2  Click here for additional data file
Genes (11): ABTB1, ANKFY1, CCND2, CD3G, GGH, SCARA5, SLC10A6, TEX101, XAF1, YRDC, ZFP36L1

Column: ADVS-8-2101458-s008.xlsx-S_Table_8_2_TCGA_cell_death-Unnamed_511
Caption: Supporting Table 8.2  Click here for additional data file
Genes (11): ACTR1B, CAMK2D, CD247, CEP63, CHST2, CTSA, IRF9, PICALM, RAB3C, SERPINH1, SPAST

Column: ADVS-8-2101458-s008.xlsx-S_Table_8_2_TCGA_cell_death-Unnamed_512
Caption: Supporting Table 8.2  Click here for additional data file
Genes (10): ACTA2, ARHGAP27, BRD4, CD4, JAG1, MRPS16, NFKBIZ, PCDHB16, TNFRSF6B, UBE2R2

Column: ADVS-8-2101458-s008.xlsx-S_Table_8_2_TCGA_cell_death-Unnamed_513
Caption: Supporting Table 8.2  Click here for additional data file
Genes (11): AARSD1, ABCA5, AKAP8L, GTF2IRD1, LMAN1, MYD88, RAI14, RNF125, RRP9, SPSB4, TAGLN

Column: ADVS-8-2101458-s008.xlsx-S_Table_8_2_TCGA_cell_death-Unnamed_514
Caption: Supporting Table 8.2  Click here for additional data file
Genes (11): COL4A2, DBI, HAUS8, NDUFS8, PPM1B, RBM15, RESF1, RHOB, SLC24A3, UBE2L6, UCP2

Column: ADVS-8-2101458-s008.xlsx-S_Table_8_2_TCGA_cell_death-Unnamed_515
Caption: Supporting Table 8.2  Click here for additional data file
Genes (11): CD8A, CFLAR, CTNS, DET1, DNAJB12, DNAJC7, EMC4, FAM13B, NDRG1, NRM, TMED5

Column: ADVS-8-2101458-s008.xlsx-S_Table_8_2_TCGA_cell_death-Unnamed_516
Caption: Supporting Table 8.2  Click here for additional data file
Genes (10): ADI1, APOBEC1, ASB16, ATL3, FGF13, PPP2CA, SCPEP1, TFRC, TGIF2, WIPI1

Column: ADVS-8-2101458-s008.xlsx-S_Table_8_2_TCGA_cell_death-Unnamed_517
Caption: Supporting Table 8.2  Click here for additional data file
Genes (11): CD8B, CHMP1B, DYM, ENDOG, H2BC5, ITM2C, MISP, OGN, PPP2CB, SCML1, SOX4

Column: ADVS-8-2101458-s008.xlsx-S_Table_8_2_TCGA_cell_death-Unnamed_518
Caption: Supporting Table 8.2  Click here for additional data file
Genes (11): ATOX1, DDC, HSD11B1, OTOF, PDIA2, RHOQ, SCMH1, SEC61A2, SRSF11, TTLL12, UBE2Q2

Column: ADVS-8-2101458-s008.xlsx-S_Table_8_2_TCGA_cell_death-Unnamed_519
Caption: Supporting Table 8.2  Click here for additional data file
Genes (11): ARF3, C14orf93, CD19, CTPS1, DNMBP, HUWE1, MED17, MRPS18B, PDLIM1, PJA2, PPP2R1A

Column: ADVS-8-2101458-s008.xlsx-S_Table_8_2_TCGA_cell_death-Unnamed_520
Caption: Supporting Table 8.2  Click here for additional data file
Genes (11): COL9A1, KRT12, LNX1, METAP2, PANK3, RNF220, SAC3D1, TNFSF8, TRIB3, TRIP12, ZNF593

Column: ADVS-8-2101458-s008.xlsx-S_Table_8_2_TCGA_cell_death-Unnamed_521
Caption: Supporting Table 8.2  Click here for additional data file
Genes (11): CSRP1, DDAH2, GPSM1, HIPK2, MEPCE, PPP2R1B, RNASEH1, TM7SF2, TRIM13, UBE4A, WBP4

Column: ADVS-8-2101458-s008.xlsx-S_Table_8_2_TCGA_cell_death-Unnamed_522
Caption: Supporting Table 8.2  Click here for additional data file
Genes (11): ATF4, BDP1, CA9, FBXO44, ILRUN, KRT85, MMP3, PCDH12, PSMB4, STX8, UBA6

Column: ADVS-8-2101458-s008.xlsx-S_Table_8_2_TCGA_cell_death-Unnamed_523
Caption: Supporting Table 8.2  Click here for additional data file
Genes (11): APEX2, BICD1, CELSR2, FSIP1, IL5RA, KIF3B, OPTN, PPP2R5A, PQBP1, PTBP2, RFTN1

Column: ADVS-8-2101458-s008.xlsx-S_Table_8_2_TCGA_cell_death-Unnamed_524
Caption: Supporting Table 8.2  Click here for additional data file
Genes (11): AK2, CBX3, CD28, DCAF4, FRYL, GABRB2, PER1, PLA2G2E, PLEKHO2, PPP2R5B, SIK3

Column: ADVS-8-2101458-s008.xlsx-S_Table_8_2_TCGA_cell_death-Unnamed_525
Caption: Supporting Table 8.2  Click here for additional data file
Genes (11): C1GALT1C1, C1QTNF1, CHIC2, CMPK2, FKBP1A, GRAP2, KANK2, PPP2R5C, RASL12, S100A14, UFL1

Column: ADVS-8-2101458-s008.xlsx-S_Table_8_2_TCGA_cell_death-Unnamed_526
Caption: Supporting Table 8.2  Click here for additional data file
Genes (11): AEN, CD80, CYP51A1, EXOSC2, GINS4, HMMR, MALL, NNMT, PPP2R5D, SPC25, TCEAL9

Column: ADVS-8-2101458-s008.xlsx-S_Table_8_2_TCGA_cell_death-Unnamed_527
Caption: Supporting Table 8.2  Click here for additional data file
Genes (11): ATF2, CD86, CDC45, CEBPB, DOCK5, EFR3A, GNL2, KLHL21, LEF1, SUZ12, UBE2W

Column: ADVS-8-2101458-s008.xlsx-S_Table_8_2_TCGA_cell_death-Unnamed_528
Caption: Supporting Table 8.2  Click here for additional data file
Genes (11): ATAD2, CD34, CEP112, CHD4, CTDSPL, LIF, MRPS28, PPP2R5E, RHOF, SMIM12, SPATS2L

Column: ADVS-8-2101458-s008.xlsx-S_Table_8_2_TCGA_cell_death-Unnamed_529
Caption: Supporting Table 8.2  Click here for additional data file
Genes (11): CD36, CDON, CTDSPL, DBNDD1, DUSP1, FBXW7, HAUS3, PTCD2, SYNGR3, TMEM40, TRIM21

Column: ADVS-8-2101458-s008.xlsx-S_Table_8_2_TCGA_cell_death-Unnamed_530
Caption: Supporting Table 8.2  Click here for additional data file
Genes (11): CNTNAP4, FGF18, GZMM, LTB4R, PIGW, PSMF1, PTPN18, TCEAL4, TRIM36, ZNF280D, ZNF426

Column: ADVS-8-2101458-s008.xlsx-S_Table_8_2_TCGA_cell_death-Unnamed_531
Caption: Supporting Table 8.2  Click here for additional data file
Genes (11): CCNJ, KIF23, KRT8, NR3C1, PCOLCE, PHYKPL, PI4K2B, PLAGL1, RGS7BP, SLC43A3, UBE2Q1

Column: ADVS-8-2101458-s008.xlsx-S_Table_8_2_TCGA_cell_death-Unnamed_532
Caption: Supporting Table 8.2  Click here for additional data file
Genes (11): ATL1, ERC1, MARK3, MID2, NPEPPS, NT5DC2, OTUD5, SURF2, TCAP, TRAPPC2, XPR1

Column: ADVS-8-2101458-s008.xlsx-S_Table_8_2_TCGA_cell_death-Unnamed_533
Caption: Supporting Table 8.2  Click here for additional data file
Genes (11): ABI3BP, CD40, CXCL3, CXXC1, NAA35, PRKACA, RASD2, SMC2, TIAM2, TMEM60, VPS37A

Column: ADVS-8-2101458-s008.xlsx-S_Table_8_2_TCGA_cell_death-Unnamed_534
Caption: Supporting Table 8.2  Click here for additional data file
Genes (11): ACADSB, ARHGEF7, CD40LG, DAPK1, EBAG9, H1-4, KIF18A, KIFC2, NPL, PRKACB, PTK7

Column: ADVS-8-2101458-s008.xlsx-S_Table_8_2_TCGA_cell_death-Unnamed_535
Caption: Supporting Table 8.2  Click here for additional data file
Genes (11): GNAZ, LAMC1, MATN2, POMK, PRKACG, PTBP3, RABGAP1, SEC24C, STOML2, STX10, TCF21

Column: ADVS-8-2101458-s008.xlsx-S_Table_8_2_TCGA_cell_death-Unnamed_536
Caption: Supporting Table 8.2  Click here for additional data file
Genes (11): ANGPT2, C1QBP, DZIP3, ENAH, ITPR2, MFSD1, NOL9, PLA2G12A, RPS6KA5, SYN2, ZNF239

Column: ADVS-8-2101458-s008.xlsx-S_Table_8_2_TCGA_cell_death-Unnamed_537
Caption: Supporting Table 8.2  Click here for additional data file
Genes (11): AP1AR, CCS, CEBPG, CSPP1, FXYD7, GEMIN6, HDAC3, MTM1, NUP133, TSPAN13, UBE3C

Column: ADVS-8-2101458-s008.xlsx-S_Table_8_2_TCGA_cell_death-Unnamed_538
Caption: Supporting Table 8.2  Click here for additional data file
Genes (11): BRIX1, CD74, CPT1A, DNAJC7, EFNB3, FOXA2, MARCKSL1, OSTC, PRKCB, TIMM10, TNFSF12

Column: ADVS-8-2101458-s008.xlsx-S_Table_8_2_TCGA_cell_death-Unnamed_539
Caption: Supporting Table 8.2  Click here for additional data file
Genes (11): CD79A, METTL18, NFKBIA, P3H4, PARP12, PIK3IP1, POLQ, PRKCD, TAAR1, UTRN, WWOX

Column: ADVS-8-2101458-s008.xlsx-S_Table_8_2_TCGA_cell_death-Unnamed_540
Caption: Supporting Table 8.2  Click here for additional data file
Genes (11): ARAP2, BLOC1S5, CFC1, DCAF1, MED28, MSH2, PAG1, STK4, TIPIN, TTC27, ZNF84

Column: ADVS-8-2101458-s008.xlsx-S_Table_8_2_TCGA_cell_death-Unnamed_541
Caption: Supporting Table 8.2  Click here for additional data file
Genes (11): ATP5MC1, CD79B, DDI2, IFITM3, MUSTN1, PRKCQ, RCCD1, SLC35D1, SULT1A1, VEZT, ZNF83

Column: ADVS-8-2101458-s008.xlsx-S_Table_8_2_TCGA_cell_death-Unnamed_542
Caption: Supporting Table 8.2  Click here for additional data file
Genes (11): CCN2, CD81, CDK19, DYNC2I1, EDN1, EPX, IKBKE, PPM1M, PRKCSH, TBL1X, TPBG

Column: ADVS-8-2101458-s008.xlsx-S_Table_8_2_TCGA_cell_death-Unnamed_543
Caption: Supporting Table 8.2  Click here for additional data file
Genes (11): ASPN, DEFB103B, DIMT1, GLIPR1, HERPUD1, KEAP1, MR1, MTAP, PLK2, SLC12A4, XRN1

Column: ADVS-8-2101458-s008.xlsx-S_Table_8_2_TCGA_cell_death-Unnamed_544
Caption: Supporting Table 8.2  Click here for additional data file
Genes (10): AHI1, CDPF1, CUL7, ISOC1, N4BP2L1, NCMAP, PRKG1, SLC18A1, TTC16, USP1

Column: ADVS-8-2101458-s008.xlsx-S_Table_8_2_TCGA_cell_death-Unnamed_545
Caption: Supporting Table 8.2  Click here for additional data file
Genes (11): ACOT9, CCDC125, FETUB, FPGT, GPS2, HMGCR, MAPK1, PSMD6, RNF19B, TINAGL1, TNPO1

Column: ADVS-8-2101458-s008.xlsx-S_Table_8_2_TCGA_cell_death-Unnamed_546
Caption: Supporting Table 8.2  Click here for additional data file
Genes (11): BRIP1, CHST5, MAPK3, NTM, PJA2, RYK, SLC10A6, TCEA1, TKFC, YKT6, ZNF16

Column: ADVS-8-2101458-s008.xlsx-S_Table_8_2_TCGA_cell_death-Unnamed_547
Caption: Supporting Table 8.2  Click here for additional data file
Genes (11): BARD1, CA1, CEP85L, ITSN1, KLHL9, LARP4, MTBP, POLR3D, SEC24D, STX8, UPF3A

Column: ADVS-8-2101458-s008.xlsx-S_Table_8_2_TCGA_cell_death-Unnamed_548
Caption: Supporting Table 8.2  Click here for additional data file
Genes (11): ACTG1, ANKRD24, CRLF1, MAPK7, MRC2, NEDD9, NEK2, RAB40C, SNAP25, UPP1, ZMYM6

Column: ADVS-8-2101458-s008.xlsx-S_Table_8_2_TCGA_cell_death-Unnamed_549
Caption: Supporting Table 8.2  Click here for additional data file
Genes (11): AKR1C3, BCL9, CDC20, CDK5RAP1, GCNT2, HJURP, LRRFIP2, MAPK8, SAA1, STRN3, THBD

Column: ADVS-8-2101458-s008.xlsx-S_Table_8_2_TCGA_cell_death-Unnamed_550
Caption: Supporting Table 8.2  Click here for additional data file
Genes (11): CCNA2, CDC27, CMTM6, FTH1, GCC1, INCENP, KIF5B, MAPK11, MOK, SERPINB12, TCF19

Column: ADVS-8-2101458-s008.xlsx-S_Table_8_2_TCGA_cell_death-Unnamed_551
Caption: Supporting Table 8.2  Click here for additional data file
Genes (11): BPNT1, BRD8, CDC34, IQCC, MAPK9, MMD, PLA2G15, SELENBP1, TGFBR2, TNFRSF10B, ZNF486

Column: ADVS-8-2101458-s008.xlsx-S_Table_8_2_TCGA_cell_death-Unnamed_552
Caption: Supporting Table 8.2  Click here for additional data file
Genes (11): EGFL6, FAM8A1, ITFG1, MAPK10, NRAS, PDCD10, RBX1, RGS18, S100A1, TAF1D, TBC1D17

Column: ADVS-8-2101458-s008.xlsx-S_Table_8_2_TCGA_cell_death-Unnamed_553
Caption: Supporting Table 8.2  Click here for additional data file
Genes (11): ARL6, CCDC88C, CDC42, CSDE1, FBLN5, IRGM, MAPK13, NDEL1, SF3A1, SPARC, TNFRSF11B

Column: ADVS-8-2101458-s008.xlsx-S_Table_8_2_TCGA_cell_death-Unnamed_554
Caption: Supporting Table 8.2  Click here for additional data file
Genes (11): AEN, CDH1, CRYBG3, DHFR, EIF2AK3, MAP2K1, PCSK1N, PYCR1, ZNF22, ZNF346, ZWINT

Column: ADVS-8-2101458-s008.xlsx-S_Table_8_2_TCGA_cell_death-Unnamed_555
Caption: Supporting Table 8.2  Click here for additional data file
Genes (10): BLCAP, CD38, CFAP298, DCTPP1, ITM2A, MAP2K2, PSG6, RCAN3, SLC17A6, TIMM8A

Column: ADVS-8-2101458-s008.xlsx-S_Table_8_2_TCGA_cell_death-Unnamed_556
Caption: Supporting Table 8.2  Click here for additional data file
Genes (10): ABHD6, BEAN1, CCDC127, CCN2, DYRK3, FADS3, MAP2K3, MGP, MID2, ORC3

Column: ADVS-8-2101458-s008.xlsx-S_Table_8_2_TCGA_cell_death-Unnamed_557
Caption: Supporting Table 8.2  Click here for additional data file
Genes (10): BCL9, CTSV, DMAC2L, MAP2K6, NUBPL, NUP58, PLEKHA4, RABIF, TBL1XR1, TMEM192

Column: ADVS-8-2101458-s008.xlsx-S_Table_8_2_TCGA_cell_death-Unnamed_558
Caption: Supporting Table 8.2  Click here for additional data file
Genes (10): CCDC166, DHRS11, DNAJB11, EPHX1, MAP2K7, NKD1, PARM1, PTPRT, SEC24D, SYNPO

Column: ADVS-8-2101458-s008.xlsx-S_Table_8_2_TCGA_cell_death-Unnamed_559
Caption: Supporting Table 8.2  Click here for additional data file
Genes (10): EIF2AK2, EIF4EBP3, ENTPD2, PTPRN2, TEC, TIA1, TP53INP1, WDR45, ZNF143, ZW10

Column: ADVS-8-2101458-s008.xlsx-S_Table_8_2_TCGA_cell_death-Unnamed_560
Caption: Supporting Table 8.2  Click here for additional data file
Genes (10): ATF3, CCNT2, CD24, ELP4, GTF2B, HAUS6, HCFC1R1, HERC6, PRL, SPP1

Column: ADVS-8-2101458-s008.xlsx-S_Table_8_2_TCGA_cell_death-Unnamed_561
Caption: Supporting Table 8.2  Click here for additional data file
Genes (10): CLDN1, DHDDS, ERO1B, GSS, LENEP, PIGK, PRLR, PSD3, RABL3, SLF2

Column: ADVS-8-2101458-s008.xlsx-S_Table_8_2_TCGA_cell_death-Unnamed_562
Caption: Supporting Table 8.2  Click here for additional data file
Genes (10): ADO, ANKRD33B, CRTAM, CSTB, DNAJC18, NARS1, PFDN5, PIP4P2, RAB29, UBE2K

Column: ADVS-8-2101458-s008.xlsx-S_Table_8_2_TCGA_cell_death-Unnamed_563
Caption: Supporting Table 8.2  Click here for additional data file
Genes (10): CBLL1, GINS2, HSD11B1, KDM7A, KNL1, NFKBIE, OLA1, PROS1, ST3GAL2, WNT11

Column: ADVS-8-2101458-s008.xlsx-S_Table_8_2_TCGA_cell_death-Unnamed_564
Caption: Supporting Table 8.2  Click here for additional data file
Genes (10): ANGPTL2, CIB4, EIF2A, GRHPR, LGMN, MRAP, NAMPT, OLFML2B, PNN, RNF32

Column: ADVS-8-2101458-s008.xlsx-S_Table_8_2_TCGA_cell_death-Unnamed_565
Caption: Supporting Table 8.2  Click here for additional data file
Genes (9): CABYR, CAMSAP3, EREG, ERG28, GPR19, MRPL58, PLS3, PRSS2, RNF20

Column: ADVS-8-2101458-s008.xlsx-S_Table_8_2_TCGA_cell_death-Unnamed_566
Caption: Supporting Table 8.2  Click here for additional data file
Genes (9): ATP6V0E2, BHLHE41, CHML, CYP4B1, EID3, MASP1, NIPBL, PCGF2, PDLIM5

Column: ADVS-8-2101458-s008.xlsx-S_Table_8_2_TCGA_cell_death-Unnamed_567
Caption: Supporting Table 8.2  Click here for additional data file
Genes (9): B2M, C1D, ETFB, FKBP1A, MSL2, PRDM10, SALL3, SRP14, UQCRC2

Column: ADVS-8-2101458-s008.xlsx-S_Table_8_2_TCGA_cell_death-Unnamed_568
Caption: Supporting Table 8.2  Click here for additional data file
Genes (8): AGPAT1, HIVEP2, HR, IER3, PSMA1, SMURF1, UCHL5, UFC1

Column: ADVS-8-2101458-s008.xlsx-S_Table_8_2_TCGA_cell_death-Unnamed_569
Caption: Supporting Table 8.2  Click here for additional data file
Genes (8): APCS, GHR, JADE1, PSMA2, SKA1, TBC1D2B, TNFSF9, ZNF644

Column: ADVS-8-2101458-s008.xlsx-S_Table_8_2_TCGA_cell_death-Unnamed_570
Caption: Supporting Table 8.2  Click here for additional data file
Genes (8): CISD1, MMP10, OR51E2, PSMA3, PTPRM, RCN2, SLAIN1, TRAF2

Column: ADVS-8-2101458-s008.xlsx-S_Table_8_2_TCGA_cell_death-Unnamed_571
Caption: Supporting Table 8.2  Click here for additional data file
Genes (7): CYB5A, MAP3K9, OSR1, PSMA4, RGS8, TAX1BP1, TCIRG1

Column: ADVS-8-2101458-s008.xlsx-S_Table_8_2_TCGA_cell_death-Unnamed_572
Caption: Supporting Table 8.2  Click here for additional data file
Genes (8): ARRB1, DCAF8, FBXO31, MMP10, PSMA5, SLC16A7, SLCO4A1, TRIM34

Column: ADVS-8-2101458-s008.xlsx-S_Table_8_2_TCGA_cell_death-Unnamed_573
Caption: Supporting Table 8.2  Click here for additional data file
Genes (7): C22orf23, MYADM, PSMA6, SEPHS2, WBP4, ZNF22, ZNF638

Column: ADVS-8-2101458-s008.xlsx-S_Table_8_2_TCGA_cell_death-Unnamed_574
Caption: Supporting Table 8.2  Click here for additional data file
Genes (8): EVI5L, FOXC1, KIZ, MICAL2, MRPS9, PSMA7, RALBP1, ZNF365

Column: ADVS-8-2101458-s008.xlsx-S_Table_8_2_TCGA_cell_death-Unnamed_575
Caption: Supporting Table 8.2  Click here for additional data file
Genes (8): ACVR1, DST, ENPP2, PSMB1, RIN1, RTP4, SNRNP40, ZBED8

Column: ADVS-8-2101458-s008.xlsx-S_Table_8_2_TCGA_cell_death-Unnamed_576
Caption: Supporting Table 8.2  Click here for additional data file
Genes (8): BCL7C, CLDN3, PSMB2, RLF, SIRT1, SLC25A14, STXBP3, XPO4

Column: ADVS-8-2101458-s008.xlsx-S_Table_8_2_TCGA_cell_death-Unnamed_577
Caption: Supporting Table 8.2  Click here for additional data file
Genes (7): ALDH5A1, EAF1, GPANK1, PSMB3, RBM26, SIRT1, TSPO

Column: ADVS-8-2101458-s008.xlsx-S_Table_8_2_TCGA_cell_death-Unnamed_578
Caption: Supporting Table 8.2  Click here for additional data file
Genes (8): AK1, INHBA, LYVE1, OFD1, PRIM2, PSMB4, TASOR, THAP10

Column: ADVS-8-2101458-s008.xlsx-S_Table_8_2_TCGA_cell_death-Unnamed_579
Caption: Supporting Table 8.2  Click here for additional data file
Genes (8): ATP6V0A2, CSTF2, MPHOSPH10, NDUFB6, PRPF40A, PSMB5, SSPN, TGM2

Column: ADVS-8-2101458-s008.xlsx-S_Table_8_2_TCGA_cell_death-Unnamed_580
Caption: Supporting Table 8.2  Click here for additional data file
Genes (8): CRIP2, MAP3K2, NCOR2, OSBPL10, PRDM2, PSMB6, ST7L, TUBB6

Column: ADVS-8-2101458-s008.xlsx-S_Table_8_2_TCGA_cell_death-Unnamed_581
Caption: Supporting Table 8.2  Click here for additional data file
Genes (8): BRD2, C9orf78, CEP20, ERCC6L, KLHL27, NMT1, PSMB7, RABEP1

Column: ADVS-8-2101458-s008.xlsx-S_Table_8_2_TCGA_cell_death-Unnamed_582
Caption: Supporting Table 8.2  Click here for additional data file
Genes (8): CFAP141, CLASRP, DNAJC1, GNPAT, NOVA1, PSMB8, TMEM14A, UTP25

Column: ADVS-8-2101458-s008.xlsx-S_Table_8_2_TCGA_cell_death-Unnamed_583
Caption: Supporting Table 8.2  Click here for additional data file
Genes (7): C11orf71, DMAC1, FKBPL, FOXJ3, KCTD12, MYO5C, PSMB9

Column: ADVS-8-2101458-s008.xlsx-S_Table_8_2_TCGA_cell_death-Unnamed_584
Caption: Supporting Table 8.2  Click here for additional data file
Genes (7): CALM2, CCNA1, CDKAL1, CENPF, HILPDA, PSMB10, USP27X

Column: ADVS-8-2101458-s008.xlsx-S_Table_8_2_TCGA_cell_death-Unnamed_585
Caption: Supporting Table 8.2  Click here for additional data file
Genes (8): GLRX5, ISG20, KIF15, MTARC2, RABGGTB, RASSF8, SORL1, SUZ12

Column: ADVS-8-2101458-s008.xlsx-S_Table_8_2_TCGA_cell_death-Unnamed_586
Caption: Supporting Table 8.2  Click here for additional data file
Genes (8): CCDC93, COL1A2, DCXR, EIF3E, PSMC1, RSL24D1, UCP2, ZBTB35

Column: ADVS-8-2101458-s008.xlsx-S_Table_8_2_TCGA_cell_death-Unnamed_587
Caption: Supporting Table 8.2  Click here for additional data file
Genes (8): BDH2, BICC1, HGD, HSPA4, PSMC2, TBX2, ZNF83, ZSCAN26

Column: ADVS-8-2101458-s008.xlsx-S_Table_8_2_TCGA_cell_death-Unnamed_588
Caption: Supporting Table 8.2  Click here for additional data file
Genes (8): AHNAK2, C6orf120, CHAF1A, DCLK1, PSMC3, PTDSS1, RBM43, SACM1L

Column: ADVS-8-2101458-s008.xlsx-S_Table_8_2_TCGA_cell_death-Unnamed_589
Caption: Supporting Table 8.2  Click here for additional data file
Genes (8): BCLAF1, DCAKD, KLHL10, LGALSL, PSMC4, SGPL1, SRF, TK2

Column: ADVS-8-2101458-s008.xlsx-S_Table_8_2_TCGA_cell_death-Unnamed_590
Caption: Supporting Table 8.2  Click here for additional data file
Genes (8): GPRC5B, HOMER2, HPCAL1, ITGA2B, LIMA1, PSMC5, RNF6, UBR7

Column: ADVS-8-2101458-s008.xlsx-S_Table_8_2_TCGA_cell_death-Unnamed_591
Caption: Supporting Table 8.2  Click here for additional data file
Genes (8): CALY, CENPK, KIDINS220, LMBR1L, MPP4, PSMC6, SPOP, ZNF174

Column: ADVS-8-2101458-s008.xlsx-S_Table_8_2_TCGA_cell_death-Unnamed_592
Caption: Supporting Table 8.2  Click here for additional data file
Genes (7): BAZ1B, MCM4, PNPO, PSMD1, SLC12A4, TIPARP, UBE2D3

Column: ADVS-8-2101458-s008.xlsx-S_Table_8_2_TCGA_cell_death-Unnamed_593
Caption: Supporting Table 8.2  Click here for additional data file
Genes (7): CAMP, CENPV, ELSPBP1, PSMD2, REV3L, STK3, TMEM160

Column: ADVS-8-2101458-s008.xlsx-S_Table_8_2_TCGA_cell_death-Unnamed_594
Caption: Supporting Table 8.2  Click here for additional data file
Genes (8): HBEGF, KHDRBS1, MRPL15, PSMD3, PTX3, RAC2, TNC, U2SURP

Column: ADVS-8-2101458-s008.xlsx-S_Table_8_2_TCGA_cell_death-Unnamed_595
Caption: Supporting Table 8.2  Click here for additional data file
Genes (8): DNAJA1, MLXIP, NOG, PSMD4, SHTN1, SMARCB1, UNK, USP18

Column: ADVS-8-2101458-s008.xlsx-S_Table_8_2_TCGA_cell_death-Unnamed_596
Caption: Supporting Table 8.2  Click here for additional data file
Genes (8): DNAJA4, ISG15, MAP4, PSMD5, STX3, TCP1, TRAPPC8, ULK1

Column: ADVS-8-2101458-s008.xlsx-S_Table_8_2_TCGA_cell_death-Unnamed_597
Caption: Supporting Table 8.2  Click here for additional data file
Genes (8): DDX3X, NUP107, PGAP2, PNPT1, SEC16B, SLC27A3, TXNIP, ZNF212

Column: ADVS-8-2101458-s008.xlsx-S_Table_8_2_TCGA_cell_death-Unnamed_598
Caption: Supporting Table 8.2  Click here for additional data file
Genes (8): CCDC47, EGFL8, GATC, HOXD1, POLRMT, PSMD7, RNF31, TMEM186

Column: ADVS-8-2101458-s008.xlsx-S_Table_8_2_TCGA_cell_death-Unnamed_599
Caption: Supporting Table 8.2  Click here for additional data file
Genes (8): DGKE, EBP, IGF1R, MXD4, PSMD8, RAD54B, SEMA7A, SHTN1

Column: ADVS-8-2101458-s008.xlsx-S_Table_8_2_TCGA_cell_death-Unnamed_600
Caption: Supporting Table 8.2  Click here for additional data file
Genes (6): COA5, ERP44, FBXO7, PRR16, PSG4, PSMD9

Column: ADVS-8-2101458-s008.xlsx-S_Table_8_2_TCGA_cell_death-Unnamed_601
Caption: Supporting Table 8.2  Click here for additional data file
Genes (7): ATE1, EPS8, ESRRA, HSPA1B, LAGE3, SMURF1, ZFP36

Column: ADVS-8-2101458-s008.xlsx-S_Table_8_2_TCGA_cell_death-Unnamed_602
Caption: Supporting Table 8.2  Click here for additional data file
Genes (7): CEP112, HAS2, ITGB6, MAP3K5, MRPL34, PSMD10, VEGFC

Column: ADVS-8-2101458-s008.xlsx-S_Table_8_2_TCGA_cell_death-Unnamed_603
Caption: Supporting Table 8.2  Click here for additional data file
Genes (7): CXCL1, FUCA1, HBP1, MCL1, PELI2, TOM1L1, ZNF560

Column: ADVS-8-2101458-s008.xlsx-S_Table_8_2_TCGA_cell_death-Unnamed_604
Caption: Supporting Table 8.2  Click here for additional data file
Genes (7): BCAR3, CBX1, CPQ, IGF2BP2, PELI1, RRM2, RYBP

Column: ADVS-8-2101458-s008.xlsx-S_Table_8_2_TCGA_cell_death-Unnamed_605
Caption: Supporting Table 8.2  Click here for additional data file
Genes (7): CHRNE, DLGAP4, H3C4, PAGR1, PSMD11, SLPI, SREBF2

Column: ADVS-8-2101458-s008.xlsx-S_Table_8_2_TCGA_cell_death-Unnamed_606
Caption: Supporting Table 8.2  Click here for additional data file
Genes (7): LSM2, NR3C1, PSMD12, SLC31A1, SOCS1, TAF8, TRMT5

Column: ADVS-8-2101458-s008.xlsx-S_Table_8_2_TCGA_cell_death-Unnamed_607
Caption: Supporting Table 8.2  Click here for additional data file
Genes (7): CITED2, MRPL23, PIP4K2B, PLXNA2, PSMD13, RIPOR1, UBN1

Column: ADVS-8-2101458-s008.xlsx-S_Table_8_2_TCGA_cell_death-Unnamed_608
Caption: Supporting Table 8.2  Click here for additional data file
Genes (7): BAD, BCL2L15, DBR1, EPB41L4A, IL11, NREP, PRDM16

Column: ADVS-8-2101458-s008.xlsx-S_Table_8_2_TCGA_cell_death-Unnamed_609
Caption: Supporting Table 8.2  Click here for additional data file
Genes (7): ATPSCKMT, FEM1B, ITGA6, NOLC1, PLAU, PSEN1, PSME1

Column: ADVS-8-2101458-s008.xlsx-S_Table_8_2_TCGA_cell_death-Unnamed_610
Caption: Supporting Table 8.2  Click here for additional data file
Genes (7): BLOC1S2, GALNT10, MCRS1, PSME2, SERPINB5, STAM, TBK1

Column: ADVS-8-2101458-s008.xlsx-S_Table_8_2_TCGA_cell_death-Unnamed_611
Caption: Supporting Table 8.2  Click here for additional data file
Genes (7): CBR3, CRB3, KLC4, LGALS3, PTAFR, RUFY1, TMEM80

Column: ADVS-8-2101458-s008.xlsx-S_Table_8_2_TCGA_cell_death-Unnamed_612
Caption: Supporting Table 8.2  Click here for additional data file
Genes (7): CLDN14, GPR31, LMBR1L, MAPRE2, PPM1M, PTEN, ZHX3

Column: ADVS-8-2101458-s008.xlsx-S_Table_8_2_TCGA_cell_death-Unnamed_613
Caption: Supporting Table 8.2  Click here for additional data file
Genes (7): ANKRD13B, DCTN3, ISYNA1, KIN, MAVS, TGFBI, TREX1

Column: ADVS-8-2101458-s008.xlsx-S_Table_8_2_TCGA_cell_death-Unnamed_614
Caption: Supporting Table 8.2  Click here for additional data file
Genes (7): ACIN1, CSNK1G1, IGFBP5, MRPS25, PTPN1, SAP30L, SSTR2

Column: ADVS-8-2101458-s008.xlsx-S_Table_8_2_TCGA_cell_death-Unnamed_615
Caption: Supporting Table 8.2  Click here for additional data file
Genes (7): EIF5, LYNX1, MRTFA, PSMA4, PTPN2, RPTN, TGFBR2

Column: ADVS-8-2101458-s008.xlsx-S_Table_8_2_TCGA_cell_death-Unnamed_616
Caption: Supporting Table 8.2  Click here for additional data file
Genes (7): B3GNT2, CBLB, CCND1, MAPK8, NT5DC3, SPTLC1, TRIB3

Column: ADVS-8-2101458-s008.xlsx-S_Table_8_2_TCGA_cell_death-Unnamed_617
Caption: Supporting Table 8.2  Click here for additional data file
Genes (7): ADAMTS15, DOLK, MAP3K8, PTPN6, REST, TRIM16, TRIP11

Column: ADVS-8-2101458-s008.xlsx-S_Table_8_2_TCGA_cell_death-Unnamed_618
Caption: Supporting Table 8.2  Click here for additional data file
Genes (7): AHDC1, DGKQ, DUSP5, KLHDC8A, KRT16, LRP8, PTPRC

Column: ADVS-8-2101458-s008.xlsx-S_Table_8_2_TCGA_cell_death-Unnamed_619
Caption: Supporting Table 8.2  Click here for additional data file
Genes (7): CLIP3, LRIG2, PVR, SEH1L, SFI1, SLC46A1, TPM4

Column: ADVS-8-2101458-s008.xlsx-S_Table_8_2_TCGA_cell_death-Unnamed_620
Caption: Supporting Table 8.2  Click here for additional data file
Genes (6): ACACB, ATP6V1C1, ELF5, EZH1, NECTIN2, NQO2

Column: ADVS-8-2101458-s008.xlsx-S_Table_8_2_TCGA_cell_death-Unnamed_621
Caption: Supporting Table 8.2  Click here for additional data file
Genes (7): DOK1, GRB10, KIT, NLRC4, PA2G4, RAB4B, TOP3A

Column: ADVS-8-2101458-s008.xlsx-S_Table_8_2_TCGA_cell_death-Unnamed_622
Caption: Supporting Table 8.2  Click here for additional data file
Genes (7): GNAI3, MPZL2, MYO1C, NPTX1, PDK4, RAC1, SRSF1

Column: ADVS-8-2101458-s008.xlsx-S_Table_8_2_TCGA_cell_death-Unnamed_623
Caption: Supporting Table 8.2  Click here for additional data file
Genes (7): BOLA1, FAH, RABGEF1, RAC3, RAF1, RNF4, TMSB15B

Column: ADVS-8-2101458-s008.xlsx-S_Table_8_2_TCGA_cell_death-Unnamed_624
Caption: Supporting Table 8.2  Click here for additional data file
Genes (7): CCDC47, HPN, HSPD1, IMMT, MOSPD3, PPIC, RANBP2

Column: ADVS-8-2101458-s008.xlsx-S_Table_8_2_TCGA_cell_death-Unnamed_625
Caption: Supporting Table 8.2  Click here for additional data file
Genes (7): AGBL5, HLA-DPA1, MAPRE3, MGST3, RAP1A, UNCX, VPS4B

Column: ADVS-8-2101458-s008.xlsx-S_Table_8_2_TCGA_cell_death-Unnamed_626
Caption: Supporting Table 8.2  Click here for additional data file
Genes (7): CTNNB1, RAP1B, RLN1, SPAG1, UBE2T, UBXN8, ZC2HC1A

Column: ADVS-8-2101458-s008.xlsx-S_Table_8_2_TCGA_cell_death-Unnamed_627
Caption: Supporting Table 8.2  Click here for additional data file
Genes (7): ABCB8, CD40, MTHFD2, PEX11A, RAP1GAP, SCNN1A, TRAPPC3

Column: ADVS-8-2101458-s008.xlsx-S_Table_8_2_TCGA_cell_death-Unnamed_628
Caption: Supporting Table 8.2  Click here for additional data file
Genes (7): FAS, MSH2, PDE8A, PMS1, SIGIRR, WNK4, ZNF395

Column: ADVS-8-2101458-s008.xlsx-S_Table_8_2_TCGA_cell_death-Unnamed_629
Caption: Supporting Table 8.2  Click here for additional data file
Genes (7): BAG5, BCL2, CX3CL1, ENTPD8, NUBPL, RABEP1, SNRPA

Column: ADVS-8-2101458-s008.xlsx-S_Table_8_2_TCGA_cell_death-Unnamed_630
Caption: Supporting Table 8.2  Click here for additional data file
Genes (7): ALKBH4, GPIHBP1, LENG1, NDUFS6, PDE6D, RAB5A, REL

Column: ADVS-8-2101458-s008.xlsx-S_Table_8_2_TCGA_cell_death-Unnamed_631
Caption: Supporting Table 8.2  Click here for additional data file
Genes (7): BSDC1, CTCF, LYSMD3, PDLIM5, RELA, SP110, STK4

Column: ADVS-8-2101458-s008.xlsx-S_Table_8_2_TCGA_cell_death-Unnamed_632
Caption: Supporting Table 8.2  Click here for additional data file
Genes (7): ASTE1, ATP8A1, BCL2L1, HPGD, IL17D, TIMM21, TMEM126A

Column: ADVS-8-2101458-s008.xlsx-S_Table_8_2_TCGA_cell_death-Unnamed_633
Caption: Supporting Table 8.2  Click here for additional data file
Genes (7): ADAMTS4, FBXO8, FOXK2, KRT34, MRPS34, RNASEL, RRAS2

Column: ADVS-8-2101458-s008.xlsx-S_Table_8_2_TCGA_cell_death-Unnamed_634
Caption: Supporting Table 8.2  Click here for additional data file
Genes (7): CLEC4G, EVPL, IL6R, IMP3, PTPRA, RNF4, UBE3A

Column: ADVS-8-2101458-s008.xlsx-S_Table_8_2_TCGA_cell_death-Unnamed_635
Caption: Supporting Table 8.2  Click here for additional data file
Genes (7): DEGS1, DGCR2, DONSON, KLF10, RNF6, ROR1, TULP3

Column: ADVS-8-2101458-s008.xlsx-S_Table_8_2_TCGA_cell_death-Unnamed_636
Caption: Supporting Table 8.2  Click here for additional data file
Genes (7): AP5S1, DEFB135, ITCH, LIN37, LOX, PSTPIP2, RNASET2

Column: ADVS-8-2101458-s008.xlsx-S_Table_8_2_TCGA_cell_death-Unnamed_637
Caption: Supporting Table 8.2  Click here for additional data file
Genes (7): CNNM2, DEFB136, HMBS, IREB2, KANSL1, PSMB9, RAB8B
